Paper: PMC13799072
Gene lists read by software from the paper's tables and supplementary files (Rummagene). Names were converted to human gene symbols, whatever the organism studied; row order is not kept.

Column: v1.xml-Table_1-Gene
Genes (12): CAT CCK CLDN1 HMOX1 IL10 IL6 OCLN PNLIP SLC15A1 SLC2A2 SLC5A1 TJP1
